Paper: PMC5108787
Source: Rummagene, which extracts columns of genes from supplementary tables. Genes are given as human symbols even where the study used another organism, and not in the table's order.

Column: fpsyg-07-01769.nxml--Gene
Caption: identified through systematic fine mapping in regions implicated by linkage analysis (Liu et al., **2**)  Summary of SNP studies for schizotypyAHI1AKT1BDNFC6orf217CACNA1CCCKARCNR1CNR2COMTDAAODAOADISC1DRD1DRD2DRD3DTNBP1ERBB4FAAHGABRB2GNBILBRM3GWA_11p14.1GWA_16p13.12HIST1H2BJHTR2AMAOAMAGI2MDGA1MIR137NOTCH4NRG1NRGNNRXN1NT5C2PDE4BPPP3CCPRODHPRSS16RELNRGS4RPP21SLC6A3TPH1ZNF804A
Genes (38): AHI1, AKT1, BDNF, CACNA1C, CCKAR, CNR1, CNR2, COMT, DAO, DAOA, DISC1, DRD1, DRD2, DRD3, DTNBP1, ERBB4, FAAH, GABRB2, H2BC11, HTR2A, MAGI2, MAOA, MDGA1, NOTCH4, NRG1, NRGN, NRXN1, NT5C2, PDE4B, PPP3CC, PRODH, PRSS16, RELN, RGS4, RPP21, SLC6A3, TPH1, ZNF804A
